Paper: PMC12234694
Source: Rummagene, which extracts columns of genes from supplementary tables. Genes are given as human symbols even where the study used another organism, and not in the table's order.

Column: 41419_2025_Article_7834.nxml-Table_1-Specificity
Genes (17): TFAM, COX5A, TOMM40, SDHB, SIRT1, DLG4, UQCRC2, GRIN1, SQSTM1, MAP1LC3B, NRF1, NDUFA1, GRIN2B, CREB1, GRIN2A, PINK1, AIF1
